Source: Rummagene, which extracts columns of genes from supplementary tables. Genes are given as human symbols even where the study used another organism, and not in the table's order.

Genes (10): ACOD1, CCL24, CCL5, CD86, IL10, IL18, IL6, MRC1, S100A8, TERT
Column: AD-17-6-3514-s.pdf-0-Gene

Paper: PMC13653722
